Paper: PMC3311625
Gene lists read by software from the paper's tables and supplementary files (Rummagene). Names were converted to human gene symbols, whatever the organism studied; row order is not kept.

Column: pone.0032127.pdf-6-Unnamed_5
Genes (9): HEG1, ITGB5, MUC13, MYLK, SENP5, TNK2, UMPS, XK, ZNF148
